Paper: PMC13583443
Gene lists read by software from the paper's tables and supplementary files (Rummagene). Names were converted to human gene symbols, whatever the organism studied; row order is not kept.

Column: MCO2-7-e71004-s002.xlsx-Table_S20-Table_S20_MR_results_for_Gene_CpG_SBP-associated
Genes (55): AGRN, AKIP1, ALDOA, APBB3, ASGR1, ASL, BRD1, CCDC12, CLEC10A, COMMD4, CRCP, CYSTM1, DLL1, DMWD, DND1, DOC2A, EHD2, EIF4EBP3, FAM120B, FBXO46, HBEGF, IK, INO80E, ISG15, KCTD7, KIF9, MAD2L2, NBEAL2, NDUFA2, NOP53, PDCD2, PERM1, PITPNA, PPP4C, PSMB1, PTPN23, QPCTL, SBDS, SCARF1, SELENOW, SETD2, SKP1, SMYD5, SRA1, TBP, TBX6, TMCO6, UBE2G1, VPS13D, WDR55, YPEL3, ZMAT2, ZNF134, ZNF274, ZSCAN18

Column: MCO2-7-e71004-s002.xlsx-Table_S21-Table_S21_MR_results_for_Gene_CpG_DBP-associated
Genes (22): AKAP10, BEGAIN, C1QTNF4, CARD9, DFFB, DNLZ, EIF3E, ENTR1, INPP5E, LGALS9B, LRCH4, MAP3K7, MOSPD3, MTCH2, NDUFS3, PTPRJ, RAPSN, SEC16A, SMIM1, SPDYE3, TFR2, XCL1

Column: MCO2-7-e71004-s002.xlsx-Table_S24-Table_S24_MR_results_for_Gene_SBP; MCO2-7-e71004-s002.xlsx-Table_S28-Table_S28_Results_of_mediation_analyses_for_candidate_gene_CpG_SBP_pairs
Genes (6): CCDC12, FBXO46, HBEGF, PDCD2, PTPN23, TBP
